Paper: PMC9827936
Source: Rummagene, which extracts columns of genes from supplementary tables. Genes are given as human symbols even where the study used another organism, and not in the table's order.

Column: JMV-95-0-s002.xlsx-Sheet1-ID
Caption: upregulated and 578 downregulated genes were identified in infected group (Figure 1A and Table **S1**)  Supplementary Table 1: Differentially expressed genes between glioma patients infected or non‐infected with HHV‐6 or HHV‐7  Click here for additional data file
Genes (602): ABCC3 ACAN ACP3 ACVR1C ADAM12 ADAM19 ADAMTS3 ADAMTSL1 ADGRE1 AKAP14 ALDH1A3 ALK ALKAL1 ALOX12B ALPK2 AMZ1 ANGPTL5 ANGPTL6 ANKRD29 ANKRD34B ANKRD55 ANO5 ANXA1 AP1S3 APCDD1L AQP3 AQP5 AQP6 AQP9 ARMC3 ARSJ ARSL ASPG ATAD2 ATOH8 ATP6V0A4 ATRX AURKB BATF2 BDNF BEST4 BICC1 BMP6 BPIFB2 C1R C1S C1orf94 C22orf15 C6orf118 C6orf141 C7 C7orf57 C8orf34 CA3 CABP7 CALCB CATIP CATSPER1 CCDC33 CCDC8 CCL21 CCN4 CCNB2 CCR2 CCSER1 CD163 CD163L1 CD2 CD200R1 CD244 CD3D CD3E CD3G CD40LG CDC20 CDC25A CDCA2 CDCA3 CDCA5 CDCA8 CDK1 CDKN1A CDKN3 CEND1 CEP126 CEP135 CEP55 CFAP100 CFAP107 CFAP144 CFAP45 CFAP47 CFAP54 CFAP73 CFAP77 CFAP90 CHAC1 CHAD CHAT CHGB CHI3L1 CHI3L2 CHIC2 CHIT1 CHRDL2 CHRM5 CHRNA9 CHRNB4 CHST8 CIBAR2 CIDEA CIDEB CIMAP1D CIMIP2C CIMIP5 CKS2 CLCF1 CLCN1 CLEC12A CLEC5A CLIC6 CLMP CLVS1 CLXN CMBL CMKLR2 CMPK2 CMYA5 CNGA3 COL15A1 COL17A1 COL1A1 COL5A2 COL6A3 COL8A1 COL9A1 CORO6 CPA3 CPA5 CPAMD8 CREB3L1 CRISPLD2 CRX CTHRC1 CTSK CTSW CTXN3 CXCL10 CXCL13 CXCL14 CXCL9 CXCR3 CYP1B1 CYP4F12 DAO DAPL1 DCSTAMP DDIT4L DEFB134 DEPDC1B DES DGKG DIRAS3 DKK1 DKK2 DLX3 DLX5 DMRTA2 DNAH11 DNAH5 DNAI1 DNAI3 DOK7 DPP4 DPYD DRAM1 DRC1 DRD2 DRG2 DSG2 DUSP4 DYNLT5 E2F2 EDA2R EFCAB10 EFCAB12 EFHC2 EGFR EPS8L2 EPSTI1 ERFE ERP27 ESCO2 ESM1 ESRRG ETV4 ETV5 F11R F13A1 F2RL2 FABP5 FAM180A FAM187B FAM20A FAM229A FAM81B FASLG FBXO39 FCER2 FCGR2B FHAD1 FIP1L1 FMO1 FMO3 FMOD FOLR1 FOXB1 FOXJ1 FRMPD1 FZD6 G6PC2 GALNT5 GALR3 GARIN5A GAST GATA6 GBP4 GBP5 GBP6 GCNT1 GCNT2 GDF15 GJD2 GLIPR1 GLRA2 GMNC GNAT1 GPAT3 GPC3 GPR141 GPR17 GPR39 GPR55 GPR68 GPRIN3 GPX8 GRAMD2A GRAP2 GRIN3A GUCY1A1 GZMA GZMH GZMK GZMM H1-4 HAMP HAP1 HBG2 HCN4 HCRTR1 HDAC9 HDC HGF HK3 HKDC1 HLA-DRB1 HOATZ HOXA3 HOXA4 HOXA5 HOXB2 HOXB3 HOXB4 HOXC10 HOXC11 HOXC8 HP HS3ST3A1 HS3ST3B1 HSH2D HTR6 HTR7 IBSP IGF2BP2 IGF2BP3 IGFBP2 IL12A IL15 IL21R IL2RA IL2RB INHBA IRX6 ISG20 ITGA7 ITGAD ITGBL1 ITK ITPRID1 JCHAIN JHY KCNAB1 KCNE4 KCNE5 KCNF1 KCNK15 KCNK5 KIF11 KIF15 KIF26B KIF2C KIFC1 KISS1R KLF8 KLHL14 KLK2 KLK3 KREMEN2 KRT1 KRT13 KRT16 KRT17 LBH LCN9 LEMD1 LGALS3 LGR6 LINGO4 LMNB1 LMOD1 LOXL1 LOXL4 LPCAT1 LPO LRCOL1 LRRC38 LRRC61 LRRC9 LRRIQ1 LRRK2 LTF LUM LYZ MAB21L1 MAK MAP1LC3A MAP1LC3C MAPK15 MARCHF11 MARCHF4 MARCO MCHR1 MCM10 MCOLN2 MDFIC MEOX2 MEPE METTL27 MLPH MMP11 MMP9 MORN3 MPP3 MS4A1 MSX2 MT1M MUC12 MXRA5 MYBL1 MYO3B MYOZ1 NAAA NAGS NAMPT NEK5 NHS NICOL1 NIPAL2 NKX1-2 NKX2-5 NMB NNAT NNMT NOS1 NPAS4 NPTX2 NPY2R NRG1 NSUN7 NTS NUF2 OAS2 OAS3 OCIAD2 ODAD2 OGN OIP5 OLFM4 ORC1 OSMR OSTN OTOG OTP P2RY1 PALS2 PAMR1 PAX3 PAX5 PBK PCDHA7 PCDHA9 PCDHB1 PCDHB15 PCDHB7 PCDHGA1 PCDHGA11 PCDHGA3 PCDHGA5 PCDHGA7 PCDHGA9 PCDHGB4 PCK1 PCSK1 PCSK5 PDGFRA PDLIM4 PDYN PENK PGC PI3 PKHD1 PLA2G2A PLA2G5 PLBD1 PLEKHS1 PLK1 PLN PNOC POLQ POSTN POU4F1 PRRX2 PRSS33 PSORS1C2 PTCHD4 PTGER2 PTGFR PTGIS PTPN20 PTPN22 PTPRQ RAB17 RAB34 RAB3D RAC3 RAD51 RAMACL RAMP3 RARRES1 RARRES2 RBP1 RCC1 RDH16 RECQL4 RELL2 RET RGS22 RHOD RIBC2 RIIAD1 RIPOR2 RLBP1 RNF39 RSPH4A RTKN2 RUFY4 RUMY4 S100A4 S100A9 SAA1 SAA2 SCARA5 SCEL SCG2 SCGN SCN9A SCNN1B SCTR SDS SECTM1 SEMA3E SERPINA3 SERPINA5 SERPIND1 SERPING1 SEZ6L2 SFRP5 SHC3 SHFL SHISA9 SHISAL2B SKA1 SKAP1 SLC10A4 SLC12A8 SLC13A5 SLC16A10 SLC17A8 SLC25A47 SLC35F1 SLC39A2 SLC47A1 SLC4A3 SLC6A11 SLC6A20 SLC6A3 SLITRK6 SMIM2 SMPDL3B SOCS1 SP5 SPAG17 SPAG4 SPATA18 SPMIP6 SPRED1 SPRED2 SPRN SPRY4 SRMS SRPX2 STAC STAP1 STAT4 STEAP2 STEAP3 STEAP4 STK26 SUSD5 SV2C SYCE1 TAC1 TACC3 TBX1 TCAF2 TDRD9 TEAD3 TEKT1 TEX26 TFCP2L1 TGM3 TGM5 THBS4 TICRR TMC3 TMT1B TNFAIP8 TNFRSF18 TNFSF14 TNNT1 TOM1L1 TONSL TP63 TPSAB1 TPSB2 TRAF5 TREM1 TRIM21 TRIM29 TRIM67 TRIP4 TRPM8 TSPAN2 TSPAN32 TSTD1 TTC16 TTC24 TTK TTLL6 TYMP UBE2C UBE2S UBXN10 ULBP1 UTS2 VASN VDR VEGFA VGF VILL VIT VWC2L WDR38 WNT16 XAF1 ZAN ZBBX ZFR2 ZNF385D ZNF648 ZPLD1 ZSCAN5B

Column: JMV-95-0-s002.xlsx-Sheet1-Gene
Genes (597): ABCC3 ACAN ACP3 ACVR1C ADAM12 ADAM19 ADAMTS3 ADAMTSL1 ADGRE1 AKAP14 ALDH1A3 ALK ALKAL1 ALOX12B ALPK2 AMZ1 ANGPTL5 ANGPTL6 ANKRD29 ANKRD34B ANKRD55 ANO5 ANXA1 AP1S3 APCDD1L AQP3 AQP5 AQP6 AQP9 ARMC3 ARSJ ARSL ASPG ATAD2 ATOH8 ATP6V0A4 ATRX AURKB BATF2 BDNF BEST4 BICC1 BMP6 BPIFB2 C1R C1S C1orf94 C22orf15 C6orf118 C6orf141 C7 C7orf57 C8orf34 CA3 CABP7 CALCB CATIP CATSPER1 CCDC33 CCDC8 CCL21 CCN4 CCNB2 CCR2 CCSER1 CD163 CD163L1 CD2 CD200R1 CD244 CD3D CD3E CD3G CD40LG CDC20 CDC25A CDCA2 CDCA3 CDCA5 CDCA8 CDK1 CDKN1A CDKN3 CEND1 CEP126 CEP135 CEP55 CFAP100 CFAP107 CFAP144 CFAP45 CFAP47 CFAP54 CFAP73 CFAP77 CFAP90 CHAC1 CHAD CHAT CHGB CHI3L1 CHI3L2 CHIC2 CHIT1 CHRDL2 CHRM5 CHRNA9 CHRNB4 CHST8 CIBAR2 CIDEA CIDEB CIMAP1D CIMIP2C CIMIP5 CKS2 CLCF1 CLCN1 CLEC12A CLEC5A CLIC6 CLMP CLVS1 CLXN CMBL CMKLR2 CMPK2 CMYA5 CNGA3 COL15A1 COL17A1 COL1A1 COL5A2 COL6A3 COL8A1 COL9A1 CORO6 CPA3 CPA5 CPAMD8 CREB3L1 CRISPLD2 CRX CTHRC1 CTSK CTSW CTXN3 CXCL10 CXCL13 CXCL14 CXCL9 CXCR3 CYP1B1 CYP4F12 DAO DAPL1 DCSTAMP DDIT4L DEFB134 DEPDC1B DES DGKG DIRAS3 DKK1 DKK2 DLX3 DLX5 DMRTA2 DNAH11 DNAH5 DNAI1 DNAI3 DOK7 DPP4 DPYD DRAM1 DRC1 DRD2 DRG2 DSG2 DUSP4 DYNLT5 E2F2 EDA2R EFCAB10 EFCAB12 EFHC2 EGFR EPS8L2 EPSTI1 ERFE ERP27 ESCO2 ESM1 ESRRG ETV4 ETV5 F11R F13A1 F2RL2 FABP5 FAM180A FAM187B FAM20A FAM229A FAM81B FASLG FBXO39 FCER2 FCGR2B FCGR2C FHAD1 FIP1L1 FMO1 FMO3 FMOD FOLR1 FOXB1 FOXJ1 FRMPD1 FZD6 G6PC2 GALNT5 GALR3 GARIN5A GAST GATA6 GBP4 GBP5 GBP6 GCNT1 GCNT2 GDF15 GJD2 GLIPR1 GLRA2 GMNC GNAT1 GPC3 GPR141 GPR17 GPR39 GPR55 GPR68 GPRIN3 GPX8 GRAMD2A GRAP2 GRIN3A GUCY1A1 GZMA GZMH GZMK GZMM H1-4 HAMP HAP1 HBG2 HCN4 HCRTR1 HDAC9 HDC HGF HK3 HKDC1 HOATZ HOXA3 HOXA4 HOXA5 HOXB2 HOXB3 HOXB4 HOXC10 HOXC11 HOXC8 HP HS3ST3A1 HS3ST3B1 HSH2D HTR6 HTR7 IBSP IGF2BP2 IGF2BP3 IGFBP2 IL12A IL15 IL21R IL2RA IL2RB INHBA IRX6 ISG20 ITGA7 ITGAD ITGBL1 ITK ITPRID1 JCHAIN JHY KCNAB1 KCNE4 KCNE5 KCNF1 KCNK15 KCNK5 KIF11 KIF15 KIF26B KIF2C KIFC1 KISS1R KLF8 KLHL14 KLK2 KLK3 KREMEN2 KRT1 KRT13 KRT16 KRT17 LBH LCN9 LEMD1 LGALS3 LGR6 LINGO4 LMNB1 LMOD1 LOXL1 LOXL4 LPCAT1 LPO LRCOL1 LRRC38 LRRC61 LRRC9 LRRIQ1 LRRK2 LTF LUM LYZ MAB21L1 MAK MAP1LC3A MAP1LC3C MAPK15 MARCO MCHR1 MCM10 MCOLN2 MDFIC MEOX2 MEPE METTL27 MLPH MMP11 MMP9 MORN3 MPP3 MS4A1 MSX2 MT1M MUC12 MXRA5 MYBL1 MYO3B MYOZ1 NAAA NAGS NAMPT NEK5 NHS NICOL1 NIPAL2 NMB NNAT NNMT NOS1 NPAS4 NPTX2 NPY2R NRG1 NSUN7 NTS NUF2 OAS2 OAS3 OCIAD2 ODAD2 OGN OIP5 OLFM4 ORC1 OSMR OSTN OTOG OTP P2RY1 PAMR1 PAX3 PAX5 PBK PCDHA7 PCDHA9 PCDHB1 PCDHB15 PCDHB7 PCDHGA1 PCDHGA11 PCDHGA3 PCDHGA5 PCDHGA7 PCDHGA9 PCDHGB4 PCK1 PCSK1 PCSK5 PDGFRA PDLIM4 PDYN PENK PGC PI3 PKHD1 PLA2G2A PLA2G5 PLBD1 PLEKHS1 PLK1 PLN PNOC POLQ POSTN POU4F1 PRRX2 PRSS33 PSORS1C2 PTCHD4 PTGER2 PTGFR PTGIS PTPN20 PTPN22 PTPRQ RAB17 RAB34 RAB3D RAC3 RAD51 RAMACL RAMP3 RARRES1 RARRES2 RBP1 RCC1 RDH16 RECQL4 RELL2 RET RGS22 RHOD RIBC2 RIIAD1 RIPOR2 RLBP1 RNF39 RSPH4A RTKN2 RUFY4 RUMY4 S100A4 S100A9 S1PR3 SAA1 SAA2 SCARA5 SCEL SCG2 SCGN SCN9A SCNN1B SCTR SDS SECTM1 SEMA3E SERPINA3 SERPINA5 SERPIND1 SERPING1 SEZ6L2 SFRP5 SHC3 SHFL SHISA9 SHISAL2B SKA1 SKAP1 SLC10A4 SLC12A8 SLC13A5 SLC16A10 SLC17A8 SLC25A47 SLC35F1 SLC39A2 SLC47A1 SLC4A3 SLC6A11 SLC6A20 SLC6A3 SLITRK6 SMIM2 SMPDL3B SOCS1 SP5 SPAG17 SPAG4 SPATA18 SPMIP6 SPRED1 SPRED2 SPRN SPRY4 SRMS SRPX2 STAC STAP1 STAT4 STEAP2 STEAP3 STEAP4 STK26 SUSD5 SV2C SYCE1 TAC1 TACC3 TBX1 TCAF2 TDRD9 TEAD3 TEKT1 TEX26 TFCP2L1 TGM3 TGM5 THBS4 TICRR TMC3 TMT1B TNFAIP8 TNFRSF18 TNFSF14 TNNT1 TOM1L1 TONSL TP63 TPSAB1 TPSB2 TRAF5 TREM1 TRIM21 TRIM29 TRIM67 TRIP4 TRPM8 TSPAN2 TSPAN32 TSTD1 TTC16 TTC24 TTK TTLL6 TYMP UBE2C UBE2S UBXN10 ULBP1 UTS2 VASN VDR VEGFA VGF VILL VIT VWC2L WDR38 WNT16 XAF1 ZAN ZBBX ZFR2 ZNF385D ZNF648 ZPLD1 ZSCAN5B
